Paper: PMC6983346
Source: Rummagene, which extracts columns of genes from supplementary tables. Genes are given as human symbols even where the study used another organism, and not in the table's order.

Column: v1.xml-Table_3-Biomarker
Genes (12): PDGFB VEGFA ICAM1 KITLG IL13 FASLG CCL5 IL31 HGF IL17F IL27 CXCL9
